Paper: PMC5481934
Gene lists read by software from the paper's tables and supplementary files (Rummagene). Names were converted to human gene symbols, whatever the organism studied; row order is not kept.

Column: 12864_2017_3866_MOESM3_ESM.xlsx-list_of_DMRs_and_DMGs-gene
Caption: FDR < 0.05, among which, 1547 were significantly more methylated in the hypothalamus and **3**  List of DMRs and DMGs between hypothalamus and ovary. For every DMR a P-value and a FDR is shown. (XLSX 395 kb)
Genes (1510): AASDHPPT ABCA1 ABCA7 ABCB4 ABHD13 ABHD2 ABHD6 ABLIM1 ABLIM3 ABR ABTB2 ACACA ACACB ACAD9 ACLY ACO2 ACOT7 ACOX2 ACOXL ACSL6 ACTA2 ACTR3B ADA ADAD2 ADAM12 ADAM17 ADAM22 ADAMTS1 ADAMTS16 ADAMTS17 ADAMTS18 ADAMTS2 ADAMTS4 ADAMTS7 ADARB2 ADCY2 ADCY7 ADCY8 ADCYAP1R1 ADD1 ADD3 ADGRL1 ADNP ADORA1 ADORA2B ADORA3 ADTRP AFAP1 AFAP1L2 AFF1 AFF3 AGAP1 AGBL2 AGPAT4 AHR AHRR AIF1L AK7 AK8 AKAP8 AKR7A2 AKT1S1 ALAS1 ALDH16A1 ALDOC ALG14 ALLC ALPK2 AMBRA1 AMMECR1L ANGPT2 ANGPTL2 ANK1 ANK2 ANKH ANKLE2 ANKMY1 ANKRD13B ANKRD13C ANKRD26 ANKRD28 ANKRD34C ANKRD44 ANKS1A ANO10 ANO2 ANO8 AP3B1 APBB1 APBB2 APLP1 APOBEC2 APP APPL2 ARB2A ARFGEF2 ARFIP1 ARHGAP10 ARHGAP23 ARHGAP26 ARHGAP35 ARHGAP42 ARHGEF10L ARHGEF17 ARHGEF2 ARHGEF26 ARHGEF3 ARID1A ARID1B ARIH2 ARMC1 ARMC2 ARMC9 ARNT2 ARPP21 ARRDC2 ARSJ ART3 ASAP1 ASAP2 ASAP3 ASB18 ASIC2 ASPSCR1 ASTN1 ASTN2 ASXL3 ATG16L1 ATG7 ATP10B ATP2A3 ATP6V0A1 ATP6V1E1 ATP8A2 ATP9A ATRNL1 ATXN10 ATXN7 ATXN7L1 AUTS2 AXIN1 B3GALT2 BAIAP2 BAIAP2L1 BANP BCAR1 BCAS1 BCAS3 BCAS4 BCL11A BCL11B BCL2 BCL2L11 BCO1 BEND7 BEST4 BICC1 BIK BLM BMPR1A BPGM BPIFB2 BSN BTBD3 BTBD9 BYSL C1QTNF7 CA12 CA5A CAB39 CACNA1C CACNA1I CACNA2D4 CACNB4 CADM1 CADPS2 CALHM3 CALM1 CAMK1D CAMK2D CAMK2G CAMSAP2 CAMTA1 CAPS CAPZB CARD11 CASKIN2 CASP2 CASZ1 CAVIN3 CBFA2T3 CBLB CBLL1 CBR4 CBS CBX4 CCBE1 CCDC102B CCDC12 CCDC13 CCDC167 CCDC175 CCDC50 CCDC88C CCDC93 CCN4 CCND2 CCNJL CD177 CD226 CD82 CD9 CDC123 CDC25A CDC42SE2 CDC73 CDH11 CDH13 CDH2 CDH20 CDH4 CDIP1 CDK14 CDK19 CDK5RAP2 CDK6 CDKAL1 CDS1 CDT1 CELF1 CELF2 CELF4 CELF5 CELSR3 CEP104 CEP112 CEP164 CEP350 CEP68 CERS1 CERS6 CFAP251 CFAP57 CFD CHADL CHAT CHCHD3 CHD2 CHD7 CHD9 CHKA CHRNA4 CHRNB3 CHRNE CHST10 CHST11 CHST14 CHST15 CILK1 CILP2 CIPC CLASP1 CLCN3 CLDN11 CLEC16A CLIP2 CLRN3 CLU CMIP CMTM6 CNDP1 CNOT10 CNOT12 CNTN2 CNTNAP2 COBL COG2 COG5 COL14A1 COL1A1 COL20A1 COL27A1 COL28A1 COL4A1 COL4A2 COL5A1 COL6A1 COL6A2 COL6A6 COL9A1 COLEC12 COLQ COPG2 COQ4 CPNE2 CPQ CPXM2 CRACR2A CRB1 CRB2 CREBBP CREM CRIM1 CRISPLD2 CRMP1 CRY2 CRYBA4 CSMD1 CSMD2 CSRNP3 CSRP2 CTIF CTNNA1 CTNNBIP1 CTNNBL1 CTNND1 CTNND2 CTPS1 CTSB CTSZ CUEDC1 CUL1 CXXC5 CYFIP1 DAAM1 DAAM2 DACT1 DAGLB DALRD3 DBH DCAF6 DCLK1 DCLK2 DCPS DDX39A DENND11 DENND1A DENND2A DGCR8 DGKD DHRS7B DHX30 DHX36 DHX9 DICER1 DIP2C DIPK1A DISC1 DIXDC1 DLEC1 DLG2 DLGAP2 DNAH1 DNAH17 DNAH9 DNAI1 DNAI2 DNAJB1 DNAJB2 DNAJC11 DNAJC3 DNAJC5B DNER DNM2 DNMT3B DNMT3L DOCK1 DOCK10 DOCK2 DOCK6 DOCK9 DOK5 DOK6 DOP1A DPEP1 DPF3 DPH7 DPP6 DPYSL2 DRC11 DRC8 DSCAML1 DST DTD1 DUS2 DUSP16 DUSP18 DUSP7 DYNC1I1 DYNC1LI1 DYRK1A DYSF E2F5 EAF1 EBF1 EBF2 ECE1 EDEM3 EDIL3 EEIG1 EFCAB14 EFCAB6 EFHB EFNA5 EGFLAM EGLN2 EHHADH EIF3J ELAVL1 ELK3 ELMO2 ELN ELOVL6 EMILIN2 EML1 ENDOG ENG ENHO ENOSF1 ENPEP EPB41 EPB41L4A EPHA4 EPHB1 EPHB2 EPN2 EPS15L1 EPSTI1 ERC1 ERCC6 ERGIC1 ERI3 ESR1 ESRRB ETS1 ETV6 EXOC2 EXOSC10 EXTL2 EXTL3 F13A1 F2 FAIM2 FAM107A FAM131A FAM13C FAM168B FAM184A FAM193A FAM222B FAM53B FANCL FARP1 FARP2 FAT3 FBLN1 FBN2 FBXL17 FBXO21 FBXO42 FBXW11 FBXW2 FBXW4 FECH FER FER1L5 FEZ1 FEZ2 FGFR2 FHIP1A FHIT FHL2 FICD FLCN FLNB FMNL1 FMNL3 FNBP1 FNBP4 FOCAD FOXK2 FOXN2 FOXN3 FOXP4 FOXRED2 FREM3 FRY FSBP FSTL4 FTO FUT8 FXYD6 FYCO1 FYN GABBR1 GABBR2 GAD1 GAK GAL3ST2 GALC GALNT1 GALNT10 GALNT11 GALNT15 GALNT18 GALNT2 GALNT9 GAN GASK1A GATA4 GATD1 GCN1 GFI1B GFOD1 GFRA1 GGA1 GIT1 GIT2 GLCCI1 GLDN GLG1 GLIS1 GNAO1 GNB1 GNPAT GPBAR1 GPC6 GPD1L GPM6A GPM6B GPRC5B GPT2 GRAMD1B GRB10 GRB2 GRID1 GRIK4 GRM4 GRM5 GRP GSE1 GSN H6PD HADHA HAPLN3 HDAC9 HECTD4 HEG1 HELZ HERC1 HHAT HIP1R HIPK2 HKDC1 HLCS HLF HMBOX1 HMCN2 HMGCR HOMER2 HOXA3 HOXA6 HOXB1 HOXC5 HOXD3 HRCT1 HSD17B12 HSD17B2 HSP90AA1 HSPG2 HTT HUNK ICE1 ICE2 IFFO1 IFNAR1 IFT140 IGF2BP3 IGF2R IGFALS IGFBP4 IGFBP5 IGFN1 IGSF21 IGSF3 IGSF8 IGSF9B IKZF1 IL22RA1 ILF3 INF2 INSIG1 INSYN2A INVS IP6K1 IPO13 IQSEC3 IRF2 IRF4 ISLR ITCH ITGA11 ITGA9 ITGB5 ITGB8 ITPK1 ITPKB ITPR1 ITPR2 ITPRID2 ITSN1 IWS1 IZUMO2 JAG1 JAG2 JAM2 JARID2 JPH1 KANK2 KANSL3 KAT2B KAT6A KATNIP KAZN KBTBD12 KCNAB1 KCND2 KCND3 KCNE4 KCNH8 KCNIP1 KCNJ10 KCNK10 KCNN3 KCNQ1 KCNU1 KCTD1 KCTD2 KDM3A KDM4B KHDRBS2 KHDRBS3 KIAA0408 KIAA0930 KIAA1191 KIAA1671 KIDINS220 KIF13A KIF13B KIF16B KIF19 KIF1B KIF21B KIF26B KIFC3 KIZ KLC4 KLF7 KLHL10 KLHL25 KLHL29 KLK7 KMT5B KREMEN1 KRT27 KRT35 KSR1 KSR2 LAMC3 LAPTM5 LARGE1 LAT2 LCP1 LCP2 LDB2 LDLRAD3 LGI3 LGR5 LHFPL2 LHFPL3 LHX6 LIG3 LIMCH1 LIMD1 LITAF LLGL1 LMF1 LONP2 LOXHD1 LPIN2 LRBA LRGUK LRP4 LRRC1 LRRC3B LRRC4B LRRC8A LRRFIP1 LRRK1 LRRN2 LRRTM2 LTBP2 LY86 LYNX1 MAB21L1 MACF1 MACROD1 MAGI1 MAL2 MALT1 MAML2 MAML3 MAN1A1 MAN1C1 MAN2A1 MAP1B MAP1S MAP2K4 MAP3K4 MAP3K7CL MAP4K4 MAP7D1 MAPK1 MAPK4 MAPK8IP1 MAPKBP1 MAPRE2 MB21D2 MBNL2 MCC MCPH1 MCTP2 MECOM MED16 MED24 MED27 MEF2B MEGF11 MEGF9 MEST METAP1D METRNL MFAP1 MFAP3L MFAP4 MFN2 MGAT5 MGAT5B MGST3 MICAL2 MICAL3 MIDEAS MIDN MINDY4 MIPEP MKS1 MLH1 MMD2 MMP17 MN1 MOB3B MOV10L1 MPDZ MPP3 MPPED1 MPZL1 MRGPRF MRPL23 MRPL58 MRPS6 MRTFA MRTFB MS4A5 MTA3 MTCL1 MTCL2 MTHFR MTMR2 MTMR3 MTMR6 MTOR MTSS1 MTUS1 MVB12B MYBPH MYH11 MYH14 MYLK MYO10 MYO15A MYO16 MYO18A MYO18B MYO3B MYO6 MYOC MYOM1 MYT1L NALCN NALF1 NARS1 NAV2 NAV3 NBEA NCAM1 NCK2 NCOA2 NCOR2 NCS1 NDRG1 NDUFA11 NDUFS7 NECAP2 NECTIN1 NEDD4L NEK10 NEK7 NFASC NFATC1 NFATC2 NFIA NFIB NFIX NFYC NGEF NHERF4 NHS NID1 NISCH NKAIN2 NLGN1 NLRP5 NME7 NMT1 NOL4 NOS1AP NOS3 NOTCH1 NPC1 NPNT NR2E1 NR3C1 NR3C2 NR5A2 NRCAM NRN1 NRP2 NRXN2 NSMCE2 NT5E NTM NTN1 NTNG2 NUAK1 NUAK2 NUB1 NUDCD3 NUP214 NVL NXN OAZ2 OBSCN OLFM1 OLFML2B ONECUT2 OPCML OPN4 OSBPL10 OSBPL1A OSBPL2 OSR1 OTOG OTUD4 OTUD6B OTULIN OXNAD1 P2RX3 PACRG PADI2 PADI4 PADI6 PAK1IP1 PALLD PANX1 PAPPA PARD3 PARD3B PARD6B PARD6G PARG PARP12 PASK PATL1 PATL2 PAX7 PAX8 PBX3 PCBP4 PCCA PCDH1 PCDH9 PCDHGC4 PCMTD1 PCNX1 PCSK7 PDE10A PDE4B PDE4D PDE9A PDIA5 PDLIM5 PDPK1 PDXP PDZD2 PELI2 PER2 PEX14 PFKFB2 PFKFB3 PFKP PGBD5 PGM3 PGS1 PHACTR1 PHF20L1 PHGDH PHLDB1 PHLDB2 PHLPP1 PIEZO2 PIK3C2B PIK3R1 PIP4K2A PISD PITPNM1 PITPNM2 PITRM1 PJA2 PKMYT1 PKP1 PLA2G5 PLAC9 PLCB4 PLD1 PLEKHA4 PLEKHA6 PLEKHH1 PLEKHO2 PLIN3 PLXNA2 PLXNA4 PLXNB1 PLXNB2 PNKD PODXL POFUT2 POFUT3 POLA1 POLG POLN POLR2F POLR3A POLRMT PON2 PP2D1 PPA2 PPARA PPARD PPEF2 PPFIA1 PPFIBP2 PPIB PPP1R9A PPP2R2B PPP2R5C PPP3CA PPP4R1 PPP6R3 PRC1 PRDM16 PRDM6 PRDM8 PRDX3 PREX1 PRIM2 PRKAG2 PRKAR1A PRKAR1B PRKCA PRKCE PRKCG PRKCH PRKCZ PRKN PRMT8 PROM1 PRR5L PRRC2B PRRX2 PSAP PSCA PSD3 PSEN2 PSRC1 PTBP2 PTCH1 PTK2 PTK7 PTN PTPN1 PTPN11 PTPN14 PTPN21 PTPRD PTPRE PTPRF PTPRG PTPRJ PTPRN2 PTPRT PUF60 PVALB PXDN QDPR QSER1 QSOX1 QTGAL RAB11FIP2 RAB11FIP3 RAB14 RAB1B RAB22A RAB3GAP1 RAB5A RAB6B RABGEF1 RAC1 RAD52 RAI14 RALB RALBP1 RALGAPA2 RALGDS RALGPS1 RANBP3 RAP2A RAPGEF1 RAPGEF4 RAPGEF5 RARB RASGRP1 RASGRP3 RASSF4 RBFOX2 RBM10 RBM19 RBM33 RBM38 RBMS3 RBPMS2 RCBTB1 RCBTB2 RCC2 RCOR1 RCSD1 REEP3 RELCH RELT REN RFC2 RFFL RFTN1 RFX2 RFX7 RGS3 RGS6 RHBDD1 RHOQ RHPN2 RIC1 RIMS3 RIN1 RIN2 RIN3 RMDN3 RMND5A RNF13 RNF130 RNF144A RNF150 RNF220 RNF38 RNF40 RPL8 RPS6KA2 RPS6KA4 RPS6KA5 RPS6KL1 RPTOR RRBP1 RREB1 RRP15 RSPH1 RTN4IP1 RUBCNL RUNX1 RUSC2 RUVBL1 RYBP S100A7 S1PR1 SACM1L SALL2 SAMD4A SAP130 SAP30BP SARDH SART3 SASH1 SATB1 SCAF4 SCARB1 SCD5 SCFD2 SCG5 SCGB1A1 SCN4B SCRIB SCUBE1 SDE2 SDHB SDK2 SEC14L2 SEC14L3 SEC14L4 SEC16B SEC24D SECISBP2 SEMA4A SEMA4D SEMA5A SEMA6A SEMA6B SERGEF SERPINB13 SERPINB9 SERPINE3 SERPINF1 SETBP1 SEZ6L SFRP1 SFXN5 SGCZ SGK1 SGMS1 SH3BP1 SH3BP4 SH3BP5 SH3GL1 SH3GL3 SH3PXD2A SH3PXD2B SH3RF1 SH3TC1 SHB SHF SHISA6 SHROOM3 SIAH3 SIGLEC1 SIK2 SIK3 SIL1 SIN3B SIPA1L1 SIPA1L2 SIPA1L3 SIX2 SLC10A5 SLC13A4 SLC15A1 SLC15A4 SLC16A10 SLC16A9 SLC19A1 SLC1A3 SLC22A12 SLC22A23 SLC24A1 SLC24A3 SLC24A4 SLC25A13 SLC25A33 SLC25A38 SLC26A9 SLC2A9 SLC35B2 SLC35F3 SLC35H1 SLC38A10 SLC38A3 SLC39A11 SLC3A1 SLC43A1 SLC43A2 SLC49A3 SLC5A10 SLC6A18 SLC6A19 SLC6A20 SLC6A9 SLC7A10 SLC7A8 SLIT2 SLIT3 SLITRK3 SLX4IP SLX9 SMAP1 SMARCB1 SMARCC1 SMARCD1 SMG5 SMOC2 SMPD1 SMTN SMURF1 SNCAIP SND1 SNN SNRK SNTB1 SNX18 SNX22 SNX25 SNX29 SNX30 SNX8 SNX9 SOBP SON SORBS1 SORCS2 SORL1 SPAG8 SPATS2L SPECC1L SPEN SPG11 SPIDR SPNS2 SPOCK1 SPOCK2 SPON1 SPSB4 SPTB SPTBN1 SREBF1 SREBF2 SREK1 SRGAP2 SRGAP3 SRPK2 SSH1 SSR1 ST18 ST3GAL2 ST3GAL3 ST3GAL5 ST8SIA2 STAC STAM STARD13 STAU2 STIP1 STK10 STK24 STK40 STON2 STOX2 STX16 STX18 STX8 SUGP1 SUGT1 SULF2 SUSD6 SUV39H2 SYNE1 SYNJ1 SYNJ2 SYNPO2 SYNRG SYT11 SYTL2 TAB3 TAF4 TAGLN TAGLN3 TALDO1 TANC1 TBC1D16 TBC1D2B TBC1D31 TBC1D5 TBCD TBX2 TBX5 TCAP TCEA3 TCF20 TCF23 TCF4 TCF7 TDP1 TDRD9 TEAD1 TEAD3 TECPR2 TENM2 TESC TET2 TET3 TEX2 TFEB TGFB1I1 TGFB3 TGFBI TGIF2 TGM2 THUMPD2 TJAP1 TJP1 TLE3 TLE4 TLL2 TLN1 TLN2 TM7SF2 TMCC2 TMED8 TMEFF1 TMEM100 TMEM132D TMEM178B TMEM179 TMEM181 TMEM182 TMEM184B TMEM196 TMEM201 TMEM205 TMEM33 TMEM72 TMEM81 TMOD1 TMTC4 TNFRSF19 TNIK TNIP1 TNIP3 TNK2 TNNT1 TNNT3 TNRC6A TNS2 TNS3 TOB2 TP53BP2 TPH2 TPK1 TPM4 TPP2 TPPP TRAF1 TRAF3 TRAF3IP3 TRAF4 TRAF7 TRAK1 TRIB2 TRIM2 TRIM44 TRIM50 TRIM71 TRIM72 TRIO TRIP12 TRMT2A TRRAP TSPAN14 TSPAN18 TSPAN5 TSPAN7 TSPAN9 TSPEAR TTC1 TTC12 TTC28 TTC3 TTC39B TTC7B TTLL11 TTLL8 TTYH2 TULP1 TULP3 TXNDC11 TXNL1 UAP1L1 UBAC2 UBE2E1 UBE2E2 UBE2E3 UBE2F UBE2H UBE2I UBE3C UBL3 UBN1 UBP1 UBXN10 ULK4 UMODL1 UNC5A UNC5C UPK3A URB1 URM1 USP29 USP54 USP7 UXS1 VAC14 VAMP1 VANGL2 VAPA VASH2 VAT1L VAV3 VCAN VCPIP1 VEZF1 VMAC VPS13D VPS37B VPS4A VPS50 VPS8 VWC2 WDFY2 WDFY3 WDFY4 WDR20 WDR25 WDR27 WDR37 WDR6 WDR7 WDR86 WNK1 WNK2 WNT10A WNT3A WNT7A WSCD1 WSCD2 WWC1 WWOX WWP2 XPC XPNPEP1 XYLT1 YEATS2 ZBTB16 ZBTB17 ZBTB2 ZBTB7C ZC3H7B ZDHHC14 ZDHHC17 ZEB2 ZFAND3 ZFAT ZFHX3 ZFPM1 ZHX3 ZMIZ1 ZMYND8 ZNF219 ZNF236 ZNF264 ZNF292 ZNF385D ZNF407 ZNF423 ZNF462 ZNF521 ZNF532 ZNF608 ZNF638 ZNF691 ZNF704 ZNF710 ZNF827 ZNF831 ZNF862 ZNRF1 ZSCAN10 ZZEF1
